Paper: PMC12279254
Gene lists read by software from the paper's tables and supplementary files (Rummagene). Names were converted to human gene symbols, whatever the organism studied; row order is not kept.

Column: ljaf277.nxml-Table_1-Nearby_gene
Genes (6): KLF4 KLF5 MXRA7 NIN SOX9 SUCNR1
